Paper: PMC8880369
Source: Rummagene, which extracts columns of genes from supplementary tables. Genes are given as human symbols even where the study used another organism, and not in the table's order.

Column: ijms-23-02008.nxml--Symbol
Caption: and TAC/PL-treated groups had 143 and 123 differentially expressed proteins, respectively. Table 1 and **Table 2**  Top upregulated and downregulated proteins associated with TAC-treated mice compared to TAC/PL-treated miceARL6IP1WASHC4VPS26CYTHDF1AKT2Celf1MB21D2PPP1R8GATBTBC1D7
Genes (9): AKT2, ARL6IP1, GATB, MB21D2, PPP1R8, TBC1D7, VPS26C, WASHC4, YTHDF1
